Paper: PMC13573027
Gene lists read by software from the paper's tables and supplementary files (Rummagene). Names were converted to human gene symbols, whatever the organism studied; row order is not kept.

Column: ANIE-65-e8336123-s001.pdf-21-C1
Genes (5): C2, C3, C4A, C5, C6
